Paper: PMC12015518
Source: Rummagene, which extracts columns of genes from supplementary tables. Genes are given as human symbols even where the study used another organism, and not in the table's order.

Column: 41467_2025_58757_MOESM1_ESM.pdf-1-Unnamed_0; 41467_2025_58757_MOESM1_ESM.pdf-2-Unnamed_0
Genes (6): CD4, CD69, CD8A, SELL, PTPRC, CD44

Column: 41467_2025_58757_MOESM5_ESM.xlsx-Figure6a-Figure_6a
Genes (24): IKZF1, IL2RB, ITGAM, CD47, CD8B, CD8A, SATB1, CD44, PHB2, RIPK3, SP3, ADA, ZAP70, HMGB1, IRGM, RUNX3, RAB3IL1, CD4, IL2RA, PTPN2, SASH3, PHB1, PTPRC, CD69
